Paper: PMC7387444
Source: Rummagene, which extracts columns of genes from supplementary tables. Genes are given as human symbols even where the study used another organism, and not in the table's order.

Column: 41408_2020_344_MOESM1_ESM.docx-0-
Caption: The top 50 most highly regulated genes for each condition are listed in Table **S1**  Table S1
Genes (47): ABCB6, AIM2, ANXA2, ATF3, B4GALNT1, BAG3, BHLHA15, BLVRB, BRF2, CCR10, CFAP119, CLU, CXCR3, CYB5R1, DGKG, DNAJB1, DYNC1I1, FAM219A, FKBP11, FTL, GABARAPL1, GADD45A, GCLM, GLA, GPRC5D, HMOX1, HSP90AA1, HSPA1B, ITPKC, MAPRE3, MIDN, MLLT11, MYB, NUDT8, OSGIN1, PIR, PPP1R15A, RBM11, ROM1, SAT1, SERPINB8, SQSTM1, SRXN1, STS, TMSB15A, UBC, VWA5A

Column: 41408_2020_344_MOESM1_ESM.docx-1-
Caption: The top 50 most highly regulated genes for each condition are listed in Table **S1**  Table S1
Genes (26): ANO10, BBS4, BIRC6, DYNC1I1, ERCC6, GSR, HERC1, LRRC28, NFAT5, NMT1, NSFL1C, PIR, PPIP5K1, PSMA1, PSMB3, PSMB5, PSMC4, PSMC6, PSMD2, ROM1, SNRPG, TMEM205, TMEM97, TNKS, VRK3, ZYG11B

Column: 41408_2020_344_MOESM1_ESM.docx-2-
Caption: The top 50 most highly regulated genes for each condition are listed in Table **S1**  Table S1
Genes (39): APOBEC3G, BRF2, CCDC50, CCDC86, CEP63, CHCHD7, CLU, DLST, DNAJB1, EIF4EBP1, FAM241B, FICD, FYB1, GMPS, HBD, HINT2, HMGB1, IDH2, LYAR, MLLT11, MRPL47, NDUFS4, NIFK, NME1, NOP16, PADI4, PLEKHJ1, POU2F2, PRDX4, RHOH, RRP36, SNRPD1, SP140, SQSTM1, SRXN1, STK25, TMEM258, ZFAND2A, ZNF706

Column: 41408_2020_344_MOESM1_ESM.docx-3-
Caption: The top 50 most highly regulated genes for each condition are listed in Table **S1**  Table S1
Genes (49): AGA, ALG5, ARV1, B4GALNT1, BIK, C18orf32, COA7, CSTF3, CYP51A1, DDI2, FBXO4, GPX7, GSKIP, GSPT2, ISOC2, MIF4GD, MINDY3, MRPS12, MRPS26, NDUFS7, NKAP, NOP16, NUGGC, ORMDL2, PARP2, PIGC, POLR3K, POP5, PRCP, PRKAR2A, PSMG4, RABGEF1, RGS3, RPL39, RPL9, RPP25L, SEC61G, SIRAL1, SMIM26, SRA1, SRM, TEN1, TIMM10, TMED8, TRAPPC2L, TXNL4A, UBE2V2, UBXN2A, VSIR

Column: 41408_2020_Article_344.nxml--Unnamed_0
Caption: the three of the top four genes that showed significantly different kinetic response were DNAJB**1**  Comparison of kinetic expression of heat shock proteins and protein ubiquitination pathway genes between Ix-sensitive and Ix-resistant human myeloma cell lines (|(fold-change Ix-sensitive)| >1.5; p < 0.05)HSPA1BDNAJB1UBCHSP90AA1DNAJB4DNAJB2PSMD12PSMC6DNAJC18PSMC4PSMC1SKP2PSMD6TRAP1ZBTB12PSMB7TRAF6HSP90AB1USP14PSMD14PSMD1PSMD11BRCA1PSMD2UBE2TPSMB2PSMD13ANAPC10USP5PSMC5PSMA6PSMB5PSMD3PSMA1UBR2PSMB3USP47PSMD8ANAPC1DNAJC19DNAJC25PSMD4USP30PSMC2PSMB4PSME1SKP1PSMB6PSMA4PSMC3UBE2R2PSMA2UBR1PSMA7UBE4BBIRC6UBE2S
Genes (57): ANAPC1, ANAPC10, BIRC6, BRCA1, DNAJB1, DNAJB2, DNAJB4, DNAJC18, DNAJC19, DNAJC25, HSP90AA1, HSP90AB1, HSPA1B, PSMA1, PSMA2, PSMA4, PSMA6, PSMA7, PSMB2, PSMB3, PSMB4, PSMB5, PSMB6, PSMB7, PSMC1, PSMC2, PSMC3, PSMC4, PSMC5, PSMC6, PSMD1, PSMD11, PSMD12, PSMD13, PSMD14, PSMD2, PSMD3, PSMD4, PSMD6, PSMD8, PSME1, SKP1, SKP2, TRAF6, TRAP1, UBC, UBE2R2, UBE2S, UBE2T, UBE4B, UBR1, UBR2, USP14, USP30, USP47, USP5, ZBTB12
